Paper: PMC11438978
Gene lists read by software from the paper's tables and supplementary files (Rummagene). Names were converted to human gene symbols, whatever the organism studied; row order is not kept.

Column: 41598_2024_Article_73779.nxml-Table_2-Gene_name; 41598_2024_73779_MOESM1_ESM.docx-3-Gene
Genes (7): CXCL10, GBP1, GNLY, GZMA, GZMB, NKG7, UBD

Column: 41598_2024_73779_MOESM1_ESM.docx-0-Gene_name
Genes (40): ACSBG1, ADAMDEC1, AWAT2, C1QB, C5orf46, CCL5, CCL8, CD38, CHP2, CXCL10, CXCL9, DAPL1, DCD, FABP7, GBP1, GBP5, GNLY, GPT, GZMA, GZMB, GZMK, HMGCS2, IDO1, IFNG, KRT15, KRT77, LCE5A, MMP1, MMP3, NKG7, PIP, PM20D1, PON3, PRF1, PSAPL1, SCGB1D2, SCGB2A2, SERPINA12, THRSP, UBD

Column: 41598_2024_73779_MOESM1_ESM.docx-1-Gene_name
Genes (65): CCL8, CCR1, CCR7, CD2, CD247, CD3D, CD3E, CD3G, CD6, CD96, CST7, CTSW, CXCL10, CXCL11, CXCL13, CXCL9, CXCR3, CXCR6, EOMES, EPSTI1, FASLG, GBP1, GBP4, GNLY, GPSM3, GZMB, GZMH, GZMK, ICOS, IFI44, IFI44L, IFI6, IFIT2, IFIT3, IL2RB, ISG15, ITK, KLRB1, KRT15, KRT19, KRT25, KRT27, KRT31, KRT32, KRT35, KRT71, KRTAP17-1, KRTAP19-1, KRTAP9-3, KRTAP9-4, KRTAP9-8, LAP3, MX1, NKG7, OAS2, OASL, PARP14, PRF1, RSAD2, SAMD3, SAMD9L, SH2D1A, STAT1, TRIM22, XAF1

Column: 41598_2024_73779_MOESM1_ESM.docx-2-Node_name
Genes (69): ARHGAP9, CCL5, CCR1, CCR7, CD14, CD2, CD247, CD3D, CD3E, CD3G, CD48, CD52, CD53, CD6, CD8A, CXCL10, CXCL11, CXCL9, CXCR3, CXCR6, CYBB, EPSTI1, FCER1G, FCN1, GBP1, GBP4, GBP5, GNLY, GPSM3, GZMA, GZMB, GZMH, GZMK, HCK, HCLS1, IFI44, IFI44L, IFIT2, IFIT3, IL10RA, IL2RB, ISG15, ITK, KLRB1, KLRD1, LAP3, LAPTM5, LYN, MNDA, MX1, MYO1F, NKG7, OAS2, OASL, PARP14, PLEK, PRF1, PTPRCAP, RASAL3, RSAD2, SAMD9L, SASH3, SH2D1A, SPI1, STAT1, TLR8, TYROBP, VAV1, XAF1
